Paper: PMC11633343
Source: Rummagene, which extracts columns of genes from supplementary tables. Genes are given as human symbols even where the study used another organism, and not in the table's order.

Column: ALZ-20-6423.nxml-TABLE_2-Unnamed_0
Genes (6): CLU, GFAP, GRN, NEFL, NRGN, TREM2

Column: ALZ-20-6423.nxml-TABLE_2-Unnamed_3
Genes (8): APOE, CDH23, HRH2, MS4A4A, PADI1, PTN, SERPINA6, SORT1

Column: ALZ-20-6423.nxml-TABLE_3-Unnamed_0
Genes (5): CLU, GRN, NEFL, NRGN, TREM2

Column: ALZ-20-6423.nxml-TABLE_3-Unnamed_3
Genes (9): APOE, HACD2, LTBP4, MS4A4A, MS4A6A, OSTN, RBMS3, SERPINA1, TRIO

Column: ALZ-20-6423.nxml-TABLE_4-CSF_Gene
Genes (5): APOE, GRN, NEFL, NRGN, TREM2

Column: ALZ-20-6423.nxml-TABLE_5-Unnamed_0
Genes (6): APOE, CLU, GRN, NEFL, NRGN, TREM2

Column: ALZ-20-6423.nxml-TABLE_5-Unnamed_3
Genes (9): APOE, CELSR2, GRN, LTBP4, MS4A4A, MS4A6A, TREM2, TRIO, UNC5CL

Column: ALZ-20-6423-s003.docx-0-Supplemental_Table_1_Protein_Aptamers_Included_in_CSF_and_Plasma_Analyses_on_Europeans; ALZ-20-6423-s003.docx-0-Supplemental_Table_1_Protein_Aptamers_Included_in_CSF_and_Plasma_Analyses_on_Europeans_1; ALZ-20-6423-s003.docx-6-Supplemental_Table_7_Correlation_of_Effect_Sizes_Between_Independent_Significant_Plasma_and_CSF_Variants_in_Europeans; ALZ-20-6423-s003.docx-7-Supplemental_Table_8_Correlation_Between_CSF_and_Plasma_Measurements_of_Various_AD-Associated_Protein_Aptamers_in_Europeans; ALZ-20-6423-s003.docx-8-Supplemental_Table_9_CSF_and_Plasma_vs_AD_Colocalization_Counts_Compared_Against_Top_Hit_Counts; and 2 more
Genes (10): APOE, CHI3L1, CLU, GFAP, GRN, NRGN, SNAP25, SNCA, TREM2, VSNL1

Column: ALZ-20-6423-s003.docx-2-Supplemental_Table_3_Annotation_of_Plasma_GWAS_Top_Hits_For_Identification_of_Likely_Functional_Genes
Genes (7): CLU, GFAP, GRN, NGRN, SNAP25, TREM2, VSNL1

Column: ALZ-20-6423-s003.docx-2-Supplemental_Table_3_Annotation_of_Plasma_GWAS_Top_Hits_For_Identification_of_Likely_Functional_Genes_4
Genes (5): APOE, CDH23, MS4A6A, PSRC1, SERPINA1

Column: ALZ-20-6423-s003.docx-3-Supplemental_Table_4_Summary_of_Sentinel_Variants_Associated_with_CSF_Protein_Aptamer_Levels_in_Europeans
Genes (8): APOE, CHI3L1, CLU, GRN, NRGN, SNAP25, TREM2, VSNL1

Column: ALZ-20-6423-s003.docx-3-Supplemental_Table_4_Summary_of_Sentinel_Variants_Associated_with_CSF_Protein_Aptamer_Levels_in_Europeans_3
Genes (12): APOE, CHI3L1, GRN, HACD2, LTBP4, MS4A4A, MS4A6A, OSTN, RBMS3, SERPINA1, TREM2, TRIO

Column: ALZ-20-6423-s003.docx-4-Supplemental_Table_5_Annotation_of_CSF_GWAS_Top_Hits_For_Identification_of_Likely_Functional_Genes
Genes (6): CLU, GRN, NRGN, SNAP25, TREM2, VSNL1

Column: ALZ-20-6423-s003.docx-4-Supplemental_Table_5_Annotation_of_CSF_GWAS_Top_Hits_For_Identification_of_Likely_Functional_Genes_4
Genes (6): APOE, CCDC50, LRRK2, LTBP4, MS4A6A, SERPINA1
